Paper: PMC3766266 (part 3 of 105)
Gene lists read by software from the paper's tables and supplementary files (Rummagene). Names were converted to human gene symbols, whatever the organism studied; row order is not kept.

Column: 1476-4598-12-70-S2.xlsx-DePreter_14_Down-Gene_ID
Genes (941): AASDHPPT, ABCF1, ABR, ABRAXAS2, ACADM, ACAT1, ACO2, ACSL1, ACTG1, ACTL6B, ACTR1A, ACTR1B, ACTR3, ACTR6, ACVR1B, ACVR2B, ACYP1, ADAM22, ADCY1, ADD2, ADGRA3, ADGRB3, ADH5, ADNP, AKAP11, AKR1B1, AKT3, ALCAM, ALG5, AMZ2, ANGEL2, ANKRD46, ANKS1A, ANP32A, ANP32E, AP1G1, AP3S1, APBA2, APEX1, API5, ARB2A, ARFGAP3, ARHGEF10L, ARHGEF18, ARL6IP1, ARL8B, ARMCX2, ARNT2, ARPC3, ARPC5, ASAP2, ASCC3, ASF1A, ASNS, ASNSD1, ATF2, ATG12, ATIC, ATMIN, ATP5F1E, ATP5MC3, ATP5MJ, ATP5PB, ATP5PF, ATP6V1G1, ATP6V1G2, ATP6V1H, ATP8A1, ATXN1, ATXN10, AUH, AUTS2, AVL9, BABAM1, BACE1, BASP1, BAZ2B, BCAS2, BCL10, BEND5, BIRC2, BLMH, BMI1, BRD7, BRD8, BRF2, BTBD1, BTBD3, BTF3, BUB3, BZW2, C11orf58, C14orf132, C1GALT1C1, C1QBP, C1orf50, C2CD5, C5orf22, C6orf62, CACNA2D3, CAMK2B, CAMK2G, CAMSAP2, CAMTA1, CAND1, CAPRIN1, CAPZA1, CAPZA2, CASC3, CASD1, CBFB, CBR4, CBX1, CCDC90B, CCNB1IP1, CCNC, CCND1, CCNG1, CCNG2, CCNI, CCT2, CCT3, CCT6A, CD24, CDC23, CDC5L, CDH18, CDK14, CDK2AP1, CDK5R1, CDKN1B, CEP15, CEP170, CEP68, CERK, CERS6, CETN3, CFAP20, CFDP1, CHCHD2, CHD9, CHGA, CHMP5, CHST10, CIAPIN1, CIRBP, CKAP2, CKS2, CLASP1, CLASP2, CLGN, CLK1, CLNS1A, CNBP, CNIH1, CNOT2, CNOT7, CNOT8, COA3, COG4, COIL, COMMD3, COMMD9, COPS2, COPS4, COPS6, COPZ1, CORO1C, COX10, COX11, COX5A, COX7A2L, CPE, CPNE3, CPSF6, CREB1, CRNKL1, CSE1L, CSNK1E, CSTF3, CTCF, CTNNBIP1, CUEDC2, CUL3, CUL5, CXADR, CYCS, CYFIP2, CYREN, CYTH2, DAPK1, DARS1, DBH, DCK, DCLK1, DCP2, DCTN3, DCTN6, DCX, DDAH1, DDC, DDX1, DDX46, DDX5, DEK, DENND1B, DENR, DERA, DESI2, DET1, DGUOK, DHX15, DHX40, DIABLO, DIPK1A, DIRAS3, DLD, DLG1, DLG5, DMAC2, DMXL2, DNAJA1, DNAJB6, DNAJC9, DNMT3A, DNTTIP2, DOCK4, DPH5, DPM1, DPYSL2, DPYSL3, DR1, DSTN, DUSP12, DUT, DYNC1I2, DYNC1LI1, DYNLT1, EAPP, ECH1, EEF1A2, EEF2, EIF1B, EIF3A, EIF3D, EIF3L, EIF3M, EIF4A2, EIF4A3, EIF4ENIF1, EIF4G2, EIPR1, ELAVL4, ELP1, ENAH, ENOPH1, ENOX1, ENSA, EPM2AIP1, ERGIC3, ERH, ESD, ETFA, EVL, EXOSC8, FAAP100, FAM163A, FAM168B, FAM184A, FAM216A, FAM32A, FAM8A1, FANCF, FANCL, FBXL5, FBXO11, FBXO21, FBXO3, FECH, FEM1B, FGF13, FIS1, FNBP1L, FRAT1, FRG1, FRY, FYN, G3BP1, GABARAP, GABARAPL2, GATA2, GATA3, GCH1, GDAP1L1, GDI2, GET1, GGNBP2, GINS1, GLOD4, GMNN, GNAI1, GNAI3, GNAQ, GNPAT, GOLM1, GOLPH3, GOLPH3L, GPBP1L1, GPN3, GPR22, GRHPR, GRK3, GSPT2, GSTA4, GTF2A2, GTF2B, GTF2E1, GTF2H1, GTF2IRD1, GTF3A, GTF3C2, GUCY1A1, H1-10, H2AZ1, H2AZ2, HARS2, HAT1, HDAC1, HDAC2, HDDC2, HDGFL3, HDHD5, HIC2, HIRA, HLTF, HMG20A, HMGB3, HMGN2, HMGN3, HMGN4, HMMR, HMOX2, HNRNPA2B1, HNRNPA3, HNRNPAB, HNRNPC, HNRNPDL, HNRNPH1, HNRNPH2, HNRNPK, HNRNPM, HNRNPR, HRK, HSBP1, HSPA13, HSPA8, HTATSF1, IARS2, IDH1, IFRD1, IFT20, IFT52, IGBP1, IGSF3, ILF2, IMMT, IMPA1, INA, ING3, INSIG2, INTS11, INTS13, ISCA1, ISL1, ITGAE, ITGB3BP, JADE1, KANSL2, KARS1, KDM1A, KDM3A, KDM5B, KHDRBS1, KIAA0930, KIF1B, KIF2A, KIF5B, KLF10, KLHDC2, KLHL23, KLHL9, KMT5B, KRCC1, KRT10, LANCL1, LAPTM4B, LARP4, LDOC1, LEPROTL1, LIN7C, LPCAT1, LRPPRC, LRRC40, LRRC47, LRRC49, LRRTM2, LSM5, LSM7, LYRM1, LYRM4, LYSET, MAB21L1, MAD1L1, MAEA, MAGEH1, MAGI1, MAP1LC3B, MAP2K4, MAP4K3, MAPK6, MAPKAPK5, MARCHF5, MARCKS, MARCKSL1, MATR3, MBTPS1, MCF2L, MCM2, MCM6, MCM7, MDH2, ME3, MEAF6, MED17, MED21, MEIS1, MEIS2, MEMO1, METAP2, METTL9, MFAP1, MFF, MICU2, MKKS, MKRN1, MLH1, MMADHC, MMD, MMUT, MOAP1, MOB4, MORF4L1, MRFAP1L1, MRM2, MRPL13, MRPL15, MRPL22, MRPL3, MRPL48, MRPS17, MRPS33, MRS2, MSH2, MSH6, MSRB2, MTHFD2, MTMR6, MTREX, MTSS1, MTX2, MXI1, MYCN, MYH10, MYL6B, MYT1, MZT2A, N4BP2L1, NAA50, NAP1L1, NAP1L3, NARS1, NARS2, NASP, NBEA, NBPF10, NCAM1, NCK1, NCK2, NCKAP1, NCOA6, NCOR1, NDN, NDUFA5, NDUFA6, NDUFC2, NDUFS4, NECAP1, NELFCD, NELL2, NFU1, NFYB, NFYC, NGDN, NGRN, NIF3L1, NIPSNAP2, NLRP1, NLRP3, NNAT, NOL11, NOL4, NOL9, NOSIP, NPTN, NR2F6, NRCAM, NREP, NSA2, NSG2, NT5DC2, NTRK1, NUDCD3, NUDT11, NUP153, NUP50, NUP54, NUSAP1, OAT, OBI1, OLA1, OPHN1, ORC3, ORC4, OSBPL9, OXSR1, PABPC4, PAFAH1B3, PAIP1, PAK2, PAPSS1, PARP2, PARP6, PAXIP1, PBX1, PBX3, PCBP1, PCLAF, PCMTD2, PCNA, PCNP, PDCD10, PDIA6, PDS5B, PEF1, PELI1, PFKM, PFN2, PGD, PGLS, PHC2, PHIP, PHOX2A, PHOX2B, PHTF2, PI4KA, PINK1, PKIA, PKIG, PLXNC1, PMS1, PNMA1, POLR1D, POLR2B, POP4, POP5, POT1, PPIP5K2, PPM1B, PPM1D, PPP1CB, PPP1CC, PPP1R2, PPP2CA, PPP2R3C, PPP3CB, PRC1, PRDX3, PRIM1, PRKACB, PRKAR2B, PRKCZ, PRKRA, PRPF31, PRPF4, PRPF6, PRPF8, PRPSAP2, PRUNE1, PSIP1, PSMA2, PSMA4, PSMB2, PSMB3, PSMB7, PSMC6, PSMD10, PSMD11, PSMD3, PSME3IP1, PSMG2, PTBP2, PTGES3, PTMA, PTP4A2, PTPRD, PTS, PUDP, PUM2, RAB11A, RAB33A, RAB4A, RABGAP1L, RAD23B, RAE1, RALA, RALGDS, RAMP3, RAN, RANBP6, RAPGEF6, RASA1, RBFOX1, RBFOX2, RBM23, RBM39, RBM7, RBM8A, RBMX, RBP1, RBX1, RCBTB2, RCHY1, RCN2, REEP1, REXO4, RFC3, RFC4, RFTN1, RGS17, RGS4, RGS5, RGS7, RHOT1, RIMBP2, RIMS3, RMI1, RNF10, RNF11, RNF111, RNF138, RNF139, RNF38, RNF5, RNFT2, RPA1, RPF1, RPIA, RPL11, RPL22, RPL23, RPL24, RPL28, RPL36A, RPL5, RPL6, RPL8, RPP30, RPS13, RPS15A, RPS24, RPS25, RPS27, RPS28, RPS5, RPS6, RSBN1, RSL24D1, RTCB, RTN1, RTRAF, RUFY3, RUNDC3B, RUNX1T1, S100PBP, SACM1L, SACS, SAE1, SARAF, SCAF8, SCAND1, SCD5, SCG2, SCG3, SCG5, SCHIP1, SCN3A, SCN3B, SDF4, SEC11A, SEC61G, SEH1L, SEPHS1, SERINC1, SESN1, SET, SF3B5, SGPL1, SHLD2, SHTN1, SIAH1, SINHCAF, SKP1, SLBP, SLC18A2, SLC25A11, SLC25A36, SLC25A4, SLC25A46, SLC25A5, SLC25A6, SLC30A9, SLC35A5, SLC38A1, SLC38A2, SLC39A6, SLC4A1AP, SLCO3A1, SMAD2, SMARCE1, SMC3, SMNDC1, SMS, SMYD2, SNAP25, SNN, SNRK, SNRNP200, SNRPB2, SNRPD1, SNRPE, SNRPG, SOBP, SORBS2, SOX11, SOX4, SP3, SPAST, SPTLC1, SRD5A1, SRP14, SRPK1, SRR, SRSF1, SRSF3, SRSF6, SRSF9, SS18L1, SSBP1, SSBP2, ST13, STAC, STAG1, STK25, STMN4, STRAP, STX12, STX6, SUB1, SUCLA2, SUMO1, SUMO2, SUN1, SUZ12, SV2C, SYNCRIP, TAF11, TAF5, TAF7, TAF9, TBC1D9, TBCA, TBCB, TBCC, TBPL1, TCEA1, TCF12, TDG, TERF2IP, TFAP2B, TFDP1, TH, THAP12, THOC7, THYN1, TIA1, TIAM1, TIPRL, TLE4, TM2D3, TM9SF2, TMA7, TMED2, TMEFF1, TMEM14A, TMEM14B, TMEM151B, TMEM208, TMEM255A, TMEM45A, TMF1, TMOD1, TMX4, TNFAIP1, TNPO1, TOMM20, TOP2B, TOPBP1, TOX3, TPRKB, TRA2B, TRAPPC2L, TRIM2, TRIM24, TRIM33, TRIP4, TRIT1, TRMT11, TRMT1L, TRMT5, TSC22D1, TSEN34, TSN, TSPAN13, TSPAN3, TSPYL1, TSPYL4, TSPYL5, TTC19, TTI1, TUBB, TUBB2A, TUBB2B, TUBB3, TUBGCP2, TUBGCP3, TUFT1, TUG1, TUSC3, TXNDC15, TXNDC9, TXNL1, TXNRD1, TYMS, TYW1, UAP1, UBA2, UBA3, UBE2B, UBE2D2, UBE2E1, UBE2E3, UBE2G1, UBE2L3, UBE2N, UBE3A, UBQLN2, UBR5, UFC1, UFD1, UFM1, ULK2, UNC119B, UPF3B, UQCR10, UQCRC2, UQCRFS1, USP1, USP22, VBP1, VDAC1, VDAC2, VDAC3, VEZF1, VPS26A, VPS28, VPS45, VPS4B, WASF1, WASHC3, WDR47, WDR82, WSB2, WTAP, XPO1, XPO7, XRCC5, YBX1, YIPF1, YME1L1, YPEL5, YTHDC1, YTHDF2, YWHAQ, YWHAZ, ZBTB18, ZC3H11A, ZC3H4, ZCCHC10, ZCCHC14, ZCCHC8, ZDHHC17, ZFAND6, ZFP64, ZFPM2, ZFR, ZMYM4, ZNF146, ZNF16, ZNF207, ZNF248, ZNF26, ZNF292, ZNF423, ZNF45, ZNF532, ZNF629, ZNF804A, ZNHIT3, ZSCAN16, ZSCAN26, ZWINT

Column: 1476-4598-12-70-S2.xlsx-DePreter_23_Down-Gene_ID
Genes (952): AAK1, ABCA3, ABCA5, ABCC10, ABCD3, ABI1, ABLIM3, ABRAXAS2, ACTB, ACTL6B, ACTR1A, ACVR1, ACVR1B, ACYP1, ADCY1, ADCY9, ADGRB2, ADGRB3, ADGRF5, ADGRG1, ADRB2, AFF1, AGL, AGO1, AGTPBP1, AHI1, AK5, AKAP11, AKAP6, AKAP9, ALAD, ALCAM, ALDOC, AMIGO2, ANKRA2, ANKRD12, ANKRD17, ANKRD46, ANKS1A, ANXA5, ANXA7, AP3S2, APBA2, API5, APLNR, APOLD1, APPBP2, ARAP2, ARFGAP3, ARFGEF2, ARHGAP1, ARHGAP22, ARHGEF10L, ARHGEF3, ARID1A, ARID3B, ARIH1, ARL6IP5, ARMC8, ARMCX3, ARPC1A, ARPC2, ARPP19, ASCC3, ASF1A, ASTN1, ATG12, ATG5, ATP1B1, ATP2B4, ATP2C1, ATP5IF1, ATP5MF, ATP6V0A1, ATP6V0E2, ATP6V1A, ATP6V1B2, ATP6V1F, ATP6V1G1, ATP6V1G2, ATP7A, ATP8A1, ATP9A, ATRN, ATXN1, AUH, AUTS2, BACE1, BAZ2B, BBS4, BBS9, BCL11B, BDH2, BEND5, BICD2, BICRAL, BLTP1, BPGM, BPTF, BRAP, BSCL2, BSDC1, BTBD1, BTBD3, BTBD8, BTN2A1, C14orf132, C1D, C1orf216, C6orf62, CAB39, CACNA2D3, CACNB3, CALB1, CAMK2B, CAMK2G, CAMTA1, CANT1, CAP1, CAPZA2, CAPZB, CASD1, CASP8AP2, CBFA2T2, CBLB, CBR4, CBX7, CCDC28A, CCDC92, CCDC93, CCNT2, CCP110, CCPG1, CCSER2, CD164, CD200, CD44, CD9, CDC40, CDC42, CDC42EP4, CDH11, CDH18, CDH4, CDIPT, CDK12, CDK13, CELSR2, CEP104, CEP350, CEP63, CERT1, CHD5, CHD9, CHGA, CHGB, CHMP5, CHN2, CLCN3, CLCN6, CLGN, CLINT1, CLIP1, CLIP2, CLIP3, CLK1, CLSTN1, CLTC, CMPK1, CNOT4, CNR1, CNTNAP2, COG5, COQ10B, COX7A1, CPD, CPE, CRAT, CREB1, CREBBP, CRISPLD2, CRKL, CROT, CSRNP2, CTNNA1, CTNNBIP1, CTNND2, CTR9, CTSK, CUL1, CUL3, CUX1, CYB561, CYFIP2, CYLD, CYTH1, DAPK1, DBH, DCLK1, DCUN1D1, DDC, DDX3X, DENND1B, DENND2A, DERA, DGCR2, DHX40, DICER1, DIRAS2, DIRAS3, DIS3, DKK3, DLC1, DLG1, DLG5, DMTF1, DMXL1, DMXL2, DNAJB6, DNAJB9, DNAJC13, DNAJC15, DNAJC6, DNAJC8, DNM3, DOCK3, DOCK4, DOP1A, DPP6, DPP8, DPYSL3, DRC9, DSE, DST, DUSP22, DUSP3, DYNC1H1, DYNC1I1, DYNLT3, DYRK4, DZIP3, ECEL1, EFCAB14, EFNA5, EFNB3, EFR3A, EHBP1, EHD3, EID1, EIF3A, EIF4ENIF1, EIF4G3, ELMO2, ELOVL4, ELP1, EMC1, ENO2, ENOX1, ENOX2, ENTPD4, EP300, EPAS1, EPB41L1, EPB41L3, EPHA5, EPM2A, EPS15, ERC2, ESYT1, EXOC1, EXOSC10, EYA1, EZH1, FAM131A, FAM131B, FAM13B, FAM184A, FAM222B, FAM32A, FAM3C, FAM53C, FARP2, FBXL12, FBXO11, FBXO3, FBXO38, FBXO41, FBXO42, FBXO9, FBXW11, FCN3, FECH, FEM1B, FIG4, FILIP1L, FIS1, FKBP1B, FNBP1L, FNDC3A, FOXJ3, FRY, FRZB, FUBP1, FYN, FZD5, GABBR1, GADD45A, GALNT11, GALNT6, GAP43, GAPVD1, GCC2, GCH1, GDI1, GDPD5, GEM, GET1, GGNBP2, GLS, GNAI1, GNAO1, GNAQ, GNAZ, GNB5, GNE, GNG10, GNG3, GNPTAB, GNS, GOLGA7, GOLGB1, GOLPH3, GPATCH1, GPR153, GPRASP1, GRIA2, GRIK2, GSN, GTF2E1, GTF2H1, GUCA1A, H2AZ2, H4C11, HAND1, HARS2, HBP1, HECTD4, HELZ, HERC1, HERC2, HIC2, HIVEP2, HLF, HMGN2, HOXC4, HPCAL4, HSPA2, HTATIP2, ICMT, IFRD1, IFT20, IFT81, IL7, ING3, INPP1, INPP5A, INPP5F, INSIG2, INSR, IPO9, IQCE, IRF9, ISCA1, ISCU, ITGB1, ITSN2, JAG1, JARID2, JMJD1C, KBTBD2, KCNB1, KCND2, KDM3B, KDM7A, KIAA0232, KIAA0513, KIAA0930, KIF13B, KIF1B, KIFAP3, KIFBP, KLF10, KLF11, KLHL2, KLHL24, KMT5B, KPNA1, KPNA6, KRIT1, L1CAM, LASP1, LDB2, LEPROT, LHFPL6, LIMK2, LIN7B, LIN7C, LONP2, LPAR1, LPIN1, LPP, LRBA, LRP8, LRRC40, LRRC42, LRRC47, LRRN3, LRRTM4, LTN1, LUC7L2, LUZP1, LYPLA2, LYST, LZTS1, MACF1, MAD1L1, MAFB, MAGI2, MAP1A, MAP2K1, MAP2K4, MAP3K3, MAP3K5, MAP3K7, MAP4K3, MAPK1, MAPK6, MAPRE2, MAPT, MARCHF8, MARCKS, MARCKSL1, MBD1, MBNL2, MCF2L, MEAF6, MEAK7, MED13, MED13L, MED21, MED23, MED8, MED9, MEIS2, MFN1, MFN2, MGAT3, MINDY3, MKRN1, MLXIP, MMD, MMUT, MOAP1, MON2, MORF4L1, MRS2, MTF2, MTMR3, MTMR4, MTMR9, MTO1, MTOR, MTSS1, MTX2, MUL1, MXRA7, MYCBP2, MYLK, MYO16, MYT1, NAA16, NAB1, NACAD, NAV3, NBPF10, NCBP3, NCOA6, NCOR1, NDRG3, NDRG4, NDST2, NDUFA5, NEBL, NECAP1, NECTIN3, NEK1, NEK7, NELFCD, NFS1, NFYC, NGRN, NLRP1, NNAT, NOC2L, NOL4, NOL9, NPEPPS, NPTN, NR3C1, NRCAM, NRP1, NSF, NSG2, NSUN6, NTRK1, NUDCD3, NUP42, OAZ2, OGG1, OPN3, OPTN, ORAI3, OSBP, OSBPL11, OSBPL2, OSBPL3, OSBPL9, OSTM1, PACRG, PACSIN2, PAFAH1B1, PAK3, PAK5, PAM, PANK2, PANK4, PAPOLG, PARK7, PARN, PARP12, PARP6, PBX1, PBXIP1, PCDH7, PCLO, PCNX2, PCSK1, PCYOX1L, PDE4DIP, PDHX, PDLIM5, PDS5B, PDSS2, PEF1, PEG10, PELI1, PER3, PEX11B, PGAP4, PHC2, PHIP, PHOX2B, PHTF2, PI4KA, PIGK, PIGV, PIGZ, PIK3CD, PIK3IP1, PIK3R1, PIKFYVE, PINK1, PIP4K2C, PIPOX, PITPNA, PITPNB, PJA2, PKIA, PKIG, PLCB4, PLPPR4, PLXNB2, PLXNC1, PNISR, PNMA2, PNMA8A, PODXL, POMT1, POT1, POU2F1, PPIP5K2, PPL, PPM1B, PPP1CB, PPP1R8, PPP2CB, PPP3CB, PPP4R1, PPP4R3B, PRDM2, PRKACB, PRKAR1A, PRKAR2B, PRKCB, PRKCI, PRKCZ, PRKRIP1, PRPH, PRRC2B, PSMC2, PSMD11, PSMF1, PTP4A2, PTPN12, PTPRF, PTPRH, PTPRK, PTPRM, PTPRN2, PUDP, PUM1, PURA, PYROXD1, R3HDM2, RAB11FIP2, RAB15, RAB1A, RAB1B, RAB22A, RAB3GAP1, RAB6B, RAB7A, RABGAP1L, RABGEF1, RABGGTB, RAC1, RAD17, RALBP1, RALGAPA1, RALGAPB, RALGPS1, RAMP3, RAP1GAP, RAP1GAP2, RAPGEF2, RAPGEF5, RAPGEF6, RB1, RB1CC1, RBM42, RBMS1, REEP5, RERE, RETREG1, REV3L, RFK, RGCC, RGS17, RGS5, RGS7, RHEB, RHOT1, RIMBP2, RIMS3, RIOK3, RLF, RMI1, RND2, RND3, RNF11, RNF111, RNF38, RNF6, RNFT2, RNMT, ROBO1, RPA2, RPL22, RPN1, RPP14, RPS28, RPS6KA2, RPS6KC1, RRAGC, RSBN1, RSRP1, RTN3, RUBCN, RUFY3, RUNDC3B, RUNX1T1, S100A6, S100PBP, SAFB2, SAMD4A, SCG2, SCG5, SCN2A, SCN3A, SCN3B, SCN9A, SCP2, SCPEP1, SCRG1, SCRN1, SEC16A, SEC24A, SEC61G, SEMA3E, SEMA3G, SENP6, SERINC1, SERINC3, SERPINA5, SERPINE2, SERPINI1, SETX, SEZ6L, SFPQ, SFSWAP, SGPL1, SGSM2, SHOC2, SHTN1, SLC18A1, SLC18A2, SLC25A12, SLC25A13, SLC30A1, SLC31A1, SLC35A1, SLC38A10, SLC4A1AP, SLC6A2, SLC9A6, SLCO3A1, SLIT2, SMAP1, SMARCA1, SMARCC2, SMPDL3A, SNAP25, SNAP29, SNAP91, SNRK, SNX4, SOBP, SOCS5, SORBS1, SORBS2, SOS1, SOS2, SOX4, SPAG9, SPATA2, SPEN, SPOCK1, SPOP, SPRING1, SPTAN1, SPTBN1, SRI, SRPK2, SRR, SRRM1, SRSF11, SRSF4, SS18L1, SSX2IP, ST7, STAC, STAT3, STEAP3, STK38, STK39, STMN1, STMN2, STMN4, STX12, STYXL1, SUCLA2, SULT4A1, SUPT7L, SV2A, SV2B, SYBU, SYF2, SYN2, SYN3, SYNE1, SYNE3, SYNGR3, SYNJ1, SYNM, SYT11, SYT17, TAB2, TAF2, TAF5, TAX1BP1, TBC1D9, TBP, TCAF1, TCF4, TCF7L2, TDRD12, TDRD7, TECPR2, TERF2IP, TFAP2B, TG, TGOLN2, THSD7A, TIA1, TIMM22, TIMP3, TLE4, TLN2, TM2D1, TM2D3, TMCC1, TMEM222, TMEM255A, TMEM35A, TMEM45A, TMEM50A, TMEM59, TMEM80, TMUB2, TMX4, TNC, TNKS, TNKS2, TPM1, TPPP3, TRAK2, TRAPPC3, TRAPPC8, TRIB3, TRIM2, TRIM33, TRIM37, TRIM8, TRIP4, TRMT5, TRNAU1AP, TRRAP, TSC1, TSC22D1, TSG101, TSPYL1, TSPYL4, TTC39A, TTC4, TTLL1, TUBA1A, TUBA1C, TUBB2A, TUBGCP4, TULP4, TUT4, TUT7, TXNIP, TYW1, U2SURP, UBE2D4, UBE2E3, UBE3C, UBE4B, UBL3, UBR2, UBR4, UBR5, UBXN2B, UFM1, UNC13B, UQCC1, URGCP, USP15, USP24, USP33, USP48, USP9X, VAMP3, VAPA, VEZF1, VPS13B, VPS13C, VPS13D, VPS35, VPS41, VPS4B, VPS54, WASF1, WASHC4, WBP1L, WDFY3, WDR37, WDR47, WDR7, WDR73, WIPF1, WIPF2, WIPI2, WNT4, WSCD1, WTAP, XK, XPNPEP1, XYLT1, YIPF1, YKT6, YPEL1, YWHAH, ZBTB16, ZBTB18, ZBTB20, ZBTB40, ZC3H13, ZCCHC10, ZCCHC14, ZDHHC17, ZDHHC3, ZDHHC6, ZFC3H1, ZFHX4, ZFP36L2, ZFPM2, ZFYVE16, ZHX2, ZKSCAN1, ZMIZ1, ZMYM4, ZMYND8, ZNF12, ZNF180, ZNF189, ZNF277, ZNF292, ZNF3, ZNF318, ZNF324, ZNF329, ZNF423, ZNF512B, ZNF669, ZNF804A, ZNF91, ZNHIT1, ZXDC, ZZEF1, ZZZ3

Column: 1476-4598-12-70-S2.xlsx-DePreter_24_Down-Gene_ID
Genes (934): AAR2, ABCD3, ABCF1, ABR, ABRAXAS2, ACACA, ACADM, ACAT1, ACSL1, ACTL6B, ACTR1A, ACTR3, ACVR1B, ACVR2B, ACYP1, ADAM22, ADD2, ADGRA3, ADGRB3, ADNP, AFTPH, AHCY, AKAP11, ALG5, ANGEL2, ANKRD12, ANKRD28, ANKRD46, ANKS1A, ANP32A, ANP32E, AP1G1, AP5M1, APBA2, APEX1, API5, AQR, ARFGAP3, ARHGEF18, ARL6IP1, ARMCX1, ARMCX2, ARNT2, ARPC1A, ARPC3, ASAP2, ASCC3, ASF1A, ASNSD1, ASPM, ASPN, ATF2, ATF7IP, ATIC, ATMIN, ATP5F1E, ATP5PF, ATP6V1G1, ATP8A1, ATXN10, AUH, AUTS2, AVL9, AZIN1, BABAM1, BACH2, BAZ2B, BCL11B, BEND5, BIRC5, BMI1, BPTF, BRD7, BRD8, BTBD3, BTF3, BUB1B, BUB3, BZW2, C11orf58, C14orf132, C1QBP, C5orf22, C6orf62, CAMK2G, CAMTA1, CAND1, CAPZA2, CASC3, CASD1, CBFB, CBR4, CBX1, CCDC90B, CCNA2, CCNB1, CCNB1IP1, CCNB2, CCNC, CCND1, CCNG1, CCNI, CCT2, CCT3, CCT6A, CD24, CDC20, CDC23, CDC42EP3, CDC7, CDK5R1, CDKN1B, CDKN3, CENPF, CENPU, CEP15, CEP170, CEP68, CERK, CERS6, CETN3, CFAP20, CFDP1, CHCHD2, CHD9, CHGA, CHMP5, CHN2, CHST10, CIAPIN1, CKAP2, CKS1B, CKS2, CLASP1, CLASP2, CLGN, CLNS1A, CNBP, CNIH1, CNOT2, CNOT7, CNOT8, COA3, COIL, COPS3, COPS4, COX10, COX7A2L, CPSF6, CREB1, CREBBP, CRKL, CRNKL1, CSE1L, CSNK1E, CSTF3, CTCF, CTNNBIP1, CTPS1, CTR9, CUEDC2, CUL3, CUL5, CXADR, CXXC4, CYCS, CYFIP2, CYTH2, DAPK1, DARS1, DBH, DCK, DCLK1, DCP2, DCTN6, DCUN1D1, DCX, DDC, DDX1, DDX39A, DDX3X, DDX46, DEK, DENR, DESI2, DET1, DHX29, DHX40, DIABLO, DLD, DLG5, DLGAP5, DLK1, DMXL2, DNAJB9, DNAJC9, DNMT3A, DNTTIP2, DOCK4, DOP1A, DPM1, DPP8, DPYSL2, DROSHA, DSTN, DTL, DUSP11, DUT, DYNC1I2, DYNC1LI1, DYNLT1, DZIP3, EAPP, EBAG9, EEF1A2, EEF1E1, EEF2, EFNB2, EIF1AX, EIF1B, EIF2AK2, EIF3A, EIF3D, EIF3F, EIF3I, EIF3L, EIF3M, EIF4A2, EIF4ENIF1, EIPR1, ELAVL4, ENAH, ENOX1, EPM2AIP1, ERH, ESPL1, EVL, EXOSC8, EYA1, EZH2, FAAP100, FAM163A, FAM168B, FAM184A, FAM216A, FAM32A, FAM3C, FAM8A1, FANCF, FANCL, FBL, FBXL12, FBXO11, FBXO21, FBXO28, FBXO3, FBXO38, FECH, FEM1B, FEN1, FGF13, FIS1, FNBP1L, FNDC3A, FOXM1, FOXN3, FRAT1, FRG1, FRY, FRZB, FUBP1, FYN, G3BP1, GABARAPL2, GAL, GATA2, GATA3, GCC2, GCH1, GDAP1L1, GDI2, GGCT, GGH, GGNBP2, GINS1, GINS2, GLOD4, GMNN, GNAI1, GNAQ, GNE, GNPAT, GOLGA5, GOLGA7, GOLM1, GOLPH3, GOLPH3L, GPX7, GRHPR, GSE1, GSPT2, GSTA4, GTF2E1, GTF2H1, GTF2IRD1, GTF3A, GTF3C2, GUCY1A1, H1-10, H2AZ1, H2AZ2, HAND1, HARS2, HAT1, HDAC1, HDAC2, HDDC2, HDGFL3, HDHD5, HELZ, HERC1, HIC2, HIRA, HLTF, HMG20A, HMGB2, HMGB3, HMGN2, HMGN3, HMGN4, HMMR, HNRNPA2B1, HNRNPA3, HNRNPAB, HNRNPH1, HNRNPH2, HNRNPK, HSD17B11, IARS2, IDH1, IFRD1, IFT52, IGSF3, IL7, ILF2, IMMT, INA, ING3, INSM1, INTS13, IPO5, ISCA1, ISG20L2, ISL1, ITFG1, ITGAE, ITGB3BP, JADE1, JARID2, KANSL2, KAT6B, KCNB1, KCND2, KCNK3, KCNQ2, KDM1A, KDM3A, KDM5B, KHDRBS1, KIF11, KIF15, KIF18B, KIF1B, KIF20A, KIF2C, KLF10, KLF11, KLHDC2, KLHL23, KMT5B, KPNA1, KRCC1, LAP3, LAPTM4B, LARP4, LARP7, LETMD1, LIG1, LIN7C, LMAN2L, LRBA, LRPPRC, LRRC40, LRRC49, LRRN3, LSM3, LSM5, LYRM1, LYSET, MAB21L1, MAB21L2, MAD1L1, MAD2L1, MAGI1, MAP2K4, MAP3K7, MAP4K3, MAP4K4, MAPK6, MARCHF8, MARCKSL1, MATR3, MBTPS1, MCF2L, MCM2, MCM6, MCM7, MDC1, MDH2, MEAF6, MED17, MEIS1, MEIS2, MELK, MEMO1, METAP2, MFAP1, MFF, MICU2, MIS12, MKKS, MKRN1, MLH1, MMADHC, MMUT, MOAP1, MOB4, MORF4L1, MRFAP1L1, MRM2, MRPL3, MRPL39, MRPL48, MRPS17, MRPS27, MSH2, MSH6, MTDH, MTHFD2, MTMR4, MTMR9, MTREX, MTSS1, MTX2, MXI1, MYCN, MYD88, MYO1B, MYT1, MZT2A, N4BP2L1, NAA16, NAA50, NAP1L1, NAP1L3, NARS2, NASP, NBEA, NBPF10, NCBP3, NCK1, NCK2, NCOA6, NCOR1, NDUFA5, NDUFC2, NELFCD, NEMP1, NFU1, NFYB, NFYC, NGDN, NGRN, NIF3L1, NIPSNAP2, NOL11, NOL4, NOL9, NOVA1, NPAT, NREP, NSA2, NT5DC2, NUDT11, NUP107, NUP133, NUP153, NUP155, NUP50, NUP54, NUP88, NUSAP1, OBI1, OGG1, OLA1, OPA1, OPHN1, ORC4, ORC5, OSBPL9, OXSR1, PABPC4, PAICS, PAIP1, PAK2, PAK5, PARP2, PARP6, PATZ1, PAXIP1, PBK, PBX3, PCBP1, PCLAF, PCMTD2, PCNA, PCNP, PDCD10, PDIA6, PDS5B, PELI1, PGAP4, PGD, PGLS, PHC2, PHIP, PHOX2A, PHTF2, PI4KA, PIKFYVE, PIMREG, PIP4K2B, PKIA, PKIG, PLCB1, PLCL2, PLXNC1, PMS1, PNMA2, POGK, POLR1D, POLR3E, POSTN, POT1, PPIP5K2, PPM1B, PPM1D, PPP1CB, PPP1CC, PPP1R8, PPP2CA, PPP2R3C, PPP3CB, PRC1, PRDX3, PRIM1, PRKAG1, PRKAR2B, PRKCA, PRKCB, PRKCZ, PRKRA, PRPF31, PRPF4, PRPSAP2, PRRC2B, PRUNE1, PSEN1, PSIP1, PSMA2, PSMA3, PSMA4, PSMB2, PSMB3, PSMB7, PSMD10, PSMD11, PTBP2, PTGES3, PTS, PTTG1, PUM2, R3HDM1, RAB11A, RAB11FIP2, RAB21, RAB33A, RAB4A, RABGAP1L, RABGGTB, RACGAP1, RAD23B, RAE1, RALGAPB, RALGDS, RAN, RANBP6, RANBP9, RAPGEF6, RASA1, RBM26, RBM39, RBM7, RBM8A, RBMX, RCBTB2, RCN2, RERE, REV3L, REXO4, RFC3, RFC4, RFC5, RGS17, RGS5, RGS7, RHOT1, RIMBP2, RIMS3, RMI1, RNASEH2A, RNF10, RNF11, RNF111, RNF138, RNF139, RNF144A, RNF38, RNF5, RNFT2, RPA1, RPA2, RPA3, RPF1, RPIA, RPL10A, RPL11, RPL24, RPL28, RPL36A, RPL5, RPL6, RPP30, RPS15A, RPS24, RPS25, RPS27, RPS5, RPS6KC1, RRM2, RSBN1, RSL24D1, RTCA, RTCB, RTN3, RUNDC3B, S100PBP, SACM1L, SACS, SAE1, SALL2, SARAF, SCAF8, SCG3, SCHIP1, SCN3A, SEC11A, SEC24B, SEC61G, SEH1L, SENP6, SEPHS1, SERINC1, SERPINE2, SF3B5, SGPL1, SH3YL1, SHLD2, SHOC2, SHTN1, SIAH1, SINHCAF, SLBP, SLC18A1, SLC18A2, SLC25A46, SLC35A1, SLC35G2, SLC38A2, SLC4A1AP, SLCO3A1, SLTM, SMARCA4, SMARCA5, SMARCC1, SMARCE1, SMC1A, SMC3, SMC4, SMC6, SMG8, SMNDC1, SNN, SNRK, SNRNP200, SNRPB2, SNRPE, SNX2, SNX7, SOBP, SOCS5, SORBS1, SOX11, SOX4, SP3, SPAG5, SPAST, SPECC1L, SPOP, SPTLC1, SRD5A1, SRPK1, SRR, SRSF3, SRSF6, SRSF9, SS18L1, SSX2IP, ST13, STAC, STAG1, STAU1, STMN4, STRAP, STX12, STX6, SUB1, SUCLA2, SUMO1, SUMO2, SUN1, SUPT16H, SUZ12, SYNCRIP, TAF11, TAF2, TAF4, TAF5, TAF7, TARS1, TBC1D16, TBC1D9, TBL2, TBPL1, TCEA1, TCF12, TDG, TDP2, TDRD12, TERF2IP, TFAP2B, TFDP1, TH, THAP12, THOC7, THSD7A, THYN1, TIA1, TIAM1, TLE4, TM9SF2, TMA7, TMED2, TMEFF1, TMEM14A, TMEM14B, TMEM151B, TMEM255A, TMEM45A, TMEM50A, TMEM97, TMF1, TMPO, TMX1, TMX4, TNFAIP1, TNPO1, TOP2A, TOP2B, TOPBP1, TOX3, TPR, TPRKB, TPX2, TRIM2, TRIM24, TRIM33, TRIP13, TRIP4, TRIT1, TRMT1L, TRMT5, TRRAP, TSEN34, TSN, TSPAN7, TSPYL1, TSPYL4, TSPYL5, TTC19, TTI1, TUBB, TUBB2B, TUBGCP2, TUBGCP3, TUBGCP4, TUFT1, TUG1, TULP4, TUSC3, TXNDC15, TXNDC9, TXNRD1, TYMS, TYW1, U2SURP, UBA2, UBA3, UBE2B, UBE2C, UBE2D2, UBE2E1, UBE2E3, UBE2G1, UBE3A, UBE3C, UBQLN2, UBR7, UFD1, UFM1, UGP2, UNC119B, UNC13B, UQCR10, UQCRC2, USP1, USP22, USP3, UTP14C, UXT, VAMP7, VBP1, VDAC1, VEZF1, VIPAS39, VPS26A, VPS45, VPS4B, VRK1, WASF1, WASHC3, WDR37, WDR47, WDR82, WIPF2, WSB2, WSCD1, WTAP, XPO1, XPO6, XRCC5, XYLT1, YIPF1, YME1L1, YPEL1, YPEL5, YTHDC1, YTHDF2, YTHDF3, YWHAQ, ZBTB18, ZBTB35, ZC3H11A, ZC3H13, ZC3H4, ZCCHC10, ZCCHC14, ZCCHC8, ZDHHC17, ZDHHC3, ZFAND6, ZFP64, ZFPM2, ZFR, ZKSCAN1, ZKSCAN7, ZMIZ1, ZMYM2, ZMYM4, ZNF146, ZNF189, ZNF23, ZNF24, ZNF248, ZNF26, ZNF266, ZNF277, ZNF292, ZNF302, ZNF318, ZNF329, ZNF423, ZNF432, ZNF45, ZNF529, ZNF532, ZNF573, ZNF606, ZNF629, ZNF804A, ZNF91, ZNHIT3, ZWINT, ZZZ3

Column: 1476-4598-12-70-S2.xlsx-DePreter_34_Down-Gene_ID
Genes (925): AASDHPPT, ABCB7, ABCE1, ABCF1, ABR, ABRAXAS2, ACACA, ACAT1, ACO2, ACP1, ACTR3, ACVR1B, ACVR2B, ADD2, ADGRA3, ADO, ADSL, AGBL5, AGPAT5, AHCY, AIMP2, AKT3, ALG5, ALG9, ALK, ANAPC15, ANGEL2, ANKRD28, ANKS1A, ANP32A, ANP32B, APBA2, APEX1, API5, APIP, ARHGAP32, ARL6IP1, ARNT2, ASCL1, ASF1A, ASNSD1, ASPM, ATIC, ATP5F1E, ATP5MC2, ATP5MG, ATP5MJ, ATP5PB, ATP5PF, ATP5PO, AURKA, AURKB, AUTS2, AZIN1, BABAM1, BAG5, BAMBI, BANP, BARD1, BCCIP, BCLAF1, BID, BIRC5, BLM, BLMH, BNIP3, BOP1, BPTF, BRD3, BTF3, BUB1B, BUB3, BUD23, BZW2, C14orf132, C1QBP, C1orf174, C8orf33, CAD, CAMKK2, CAMKV, CAMLG, CAMSAP1, CAND1, CAPRIN1, CBX1, CCDC51, CCDC90B, CCNA2, CCNB1, CCNB1IP1, CCNB2, CCND1, CCNI, CCT2, CCT3, CCT4, CCT5, CCT6A, CCT7, CCT8, CD24, CDC123, CDC20, CDC23, CDC42EP3, CDC45, CDC7, CDCA4, CDK16, CDK19, CDK2AP1, CDK5R1, CDK5RAP1, CDKN3, CENPA, CENPF, CENPM, CENPN, CENPU, CEP15, CEP170, CEP192, CEP68, CERK, CETN3, CFAP20, CFDP1, CHCHD2, CHD3, CHEK1, CHERP, CHGA, CHST10, CHTOP, CKAP2, CKB, CKS1B, CKS2, CLASP1, CLNS1A, CLP1, CLPX, CNBP, CNIH1, CNOT7, COCH, COIL, COPS3, COX10, COX5A, COX6B1, COX7A2L, COX7C, CPSF6, CREB1, CRKL, CRMP1, CS, CSDE1, CSE1L, CSNK1E, CSRP2, CSTF3, CTBP2, CTCF, CUEDC2, CUL5, CUX2, CXADR, CXXC4, CYREN, CYTH2, DARS1, DCLK1, DCTN6, DCTPP1, DCUN1D1, DCX, DCXR, DDX1, DDX10, DDX11, DDX21, DDX23, DDX39A, DDX41, DDX46, DDX47, DDX56, DECR2, DEK, DESI2, DET1, DGUOK, DHFR, DHX15, DHX29, DHX40, DHX9, DIDO1, DKC1, DLG5, DLGAP5, DLK1, DMAC2, DNAAF5, DNAJC9, DNMT3A, DPM1, DPYSL2, DROSHA, DSCC1, DTL, DUSP12, DUSP4, DUT, DYNC1I2, DYNLT1, E2F3, EBP, ECI1, EEF1A2, EEF1B2, EEF1E1, EHMT2, EIF1B, EIF2B2, EIF2S1, EIF3A, EIF3B, EIF3D, EIF3E, EIF3F, EIF3H, EIF3J, EIF3L, EIF3M, EIF4A1, EIF4A2, EIF4A3, EIF4B, EIF4EBP1, EIF4ENIF1, EIPR1, ELOC, ENAH, ENDOG, ENO1, ENOX1, ENY2, EPM2AIP1, ERH, ERP29, ESD, ESPL1, ETFA, EXOSC8, EXOSC9, EZH2, F12, FAAP100, FAM168B, FAM184A, FAM216A, FAM32A, FANCF, FARP1, FASTKD1, FBL, FBXO21, FDFT1, FDX1, FEN1, FH, FJX1, FKBP3, FNBP1L, FOXM1, FRG1, FXYD6, FZD2, G3BP1, GAL, GAR1, GATA3, GDAP1L1, GGCT, GGH, GINS1, GINS2, GMNN, GMPS, GNAI3, GNE, GNPAT, GOLM1, GPN3, GPX7, GRPEL1, GSE1, GSTA4, GTF2E1, GTF2E2, GTF2IRD1, GTF3A, GTF3C2, GTF3C3, GTPBP4, GTPBP8, H1-10, H2AC25, H2AZ1, H2AZ2, HARS2, HAUS4, HBB, HDAC2, HDGF, HDGFL3, HDHD5, HINT1, HIRIP3, HK2, HLTF, HMGA1, HMGB1, HMGB2, HMGB3, HMGN1, HMGN3, HMMR, HNRNPA1, HNRNPA2B1, HNRNPA3, HNRNPAB, HNRNPC, HNRNPD, HNRNPDL, HNRNPH3, HNRNPK, HNRNPM, HNRNPR, HNRNPU, HNRNPUL1, HSBP1, HSPA14, HSPA4, HSPD1, HTATSF1, IARS2, IDH2, IGF2BP3, IGSF3, ILF2, IMMT, IMPDH2, ING3, INTS12, INTS13, INTS8, IPO5, IPO7, ISG20L2, ISL1, ITGAE, ITGB3BP, JADE1, JPT1, KANSL2, KARS1, KAT6B, KCNQ2, KDM5B, KHDRBS1, KIF11, KIF14, KIF15, KIF18B, KIF20A, KIF2C, KIF4A, KLHL22, KLHL23, KPNA3, KRT10, LAPTM4B, LARP7, LAS1L, LBR, LDHB, LEPROTL1, LETMD1, LIG1, LIN7C, LMO3, LPAR2, LRPPRC, LRRC49, LSM3, LTA4H, LYPLA1, LYRM4, MAB21L1, MACROH2A1, MACROH2A2, MAD2L1, MAEA, MANF, MAP3K7, MARCHF5, MATR3, MCF2L, MCM2, MCM3, MCM4, MCM5, MCM6, MCM7, MCTS1, MDC1, MED1, MED17, MELK, METTL22, METTL25B, METTL9, MFAP1, MFAP3, MIS12, MIS18A, MKI67, MKKS, MLH1, MLST8, MMADHC, MORC2, MPHOSPH10, MPHOSPH6, MPHOSPH9, MPST, MRM2, MRPL15, MRPL16, MRPL18, MRPL3, MRPL39, MRPL42, MRPL46, MRPL9, MRPS17, MRPS2, MRPS30, MRPS31, MRPS35, MSH6, MSRB2, MTA1, MTCH2, MTDH, MTFR1, MTG1, MTHFD1, MTHFD2, MTMR1, MTMR2, MXI1, MYBL2, MYCN, MYH10, MYL6B, MYT1, NAA15, NACA, NAE1, NANS, NAP1L1, NAP1L3, NARS2, NASP, NAT9, NBEA, NCAN, NCAPG, NCBP2, NCK2, NDC80, NDUFA6, NDUFB5, NDUFC2, NDUFS4, NELFCD, NELL2, NEMP1, NETO2, NGDN, NIF3L1, NIPSNAP2, NME7, NMU, NOAZFP, NOC3L, NOL11, NOL4, NOLC1, NOP14, NOP53, NPAT, NPM1, NPRL2, NREP, NRIP1, NSA2, NSD2, NSDHL, NT5DC2, NUBP1, NUCLEOLIN, NUDT1, NUDT11, NUP107, NUP153, NUP155, NUP205, NUP37, NUP43, NUP50, NUP54, NUP62, NUP85, NUSAP1, NXT1, ODC1, OLA1, ORC3, ORC4, ORC5, OXCT1, OXSR1, P2RX5, PAAF1, PABPC1, PABPC3, PABPC4, PAFAH1B3, PAICS, PAIP1, PAK2, PAPSS1, PATZ1, PBK, PCID2, PCLAF, PCNA, PDHA1, PDIA6, PDS5B, PFAS, PFDN4, PGK1, PHB2, PHF21A, PHGDH, PHOX2A, PHTF2, PIH1D1, PIMREG, PLXNA1, PNN, PODXL, POGLUT2, POLD1, POLD3, POLE, POLR1D, POLR3E, POLR3K, POP7, POSTN, PPA1, PPM1A, PPM1B, PPM1D, PPP1CB, PPP1CC, PPP1R14B, PPP2R3C, PPP2R5E, PPP4C, PRC1, PRDX3, PRDX4, PRDX6, PREP, PRIM1, PRKRA, PRMT1, PRORP, PRPF31, PRPF4, PRPF8, PRPSAP2, PRUNE1, PSIP1, PSMA3, PSMA4, PSMB7, PSMD3, PSMG2, PSRC1, PTCD3, PTGES3, PTMA, PTOV1, PTS, PTTG1, PUM2, PUS7, PWP1, PWP2, PXDN, PXMP2, QPRT, R3HDM1, RAB11A, RAB33A, RAB4A, RACGAP1, RACK1, RAD21, RAE1, RAF1, RAN, RANBP1, RBBP7, RBFOX2, RBM10, RBM15, RBM34, RBMX, RBX1, RCBTB2, RCN2, RCOR1, REXO4, RFC3, RFC4, RFNG, RGS12, RMI1, RNASEH1, RNASEH2A, RNF113A, RNF138, RNF44, RNF5, RNFT2, RPA3, RPIA, RPL10A, RPL13, RPL13A, RPL14, RPL15, RPL17, RPL22, RPL24, RPL26L1, RPL28, RPL30, RPL31, RPL32, RPL34, RPL35, RPL35A, RPL36A, RPL39, RPL4, RPL5, RPL6, RPL7, RPL8, RPLP0, RPP30, RPS11, RPS12, RPS13, RPS15A, RPS16, RPS17, RPS19, RPS2, RPS21, RPS23, RPS24, RPS25, RPS27, RPS3, RPS3A, RPS5, RPS6, RPS7, RRM1, RRM2, RRP1B, RSL1D1, RSL24D1, RSRC2, RTRAF, RUVBL2, RXYLT1, SAC3D1, SACS, SAE1, SALL2, SAP30, SCAF8, SCAP, SCG3, SEC13, SEC61G, SEL1L, SEPHS1, SET, SF3B3, SGF29, SHLD2, SHMT2, SHQ1, SIAH1, SINHCAF, SKP2, SLBP, SLC20A1, SLC25A3, SLC25A38, SLC25A46, SLC25A5, SLC25A6, SLC30A9, SLC38A1, SLC39A4, SLC75A1, SLC7A1, SLC7A5, SLIT3, SMARCA4, SMARCC1, SMARCE1, SMC1A, SMC3, SMC4, SMS, SNRNP200, SNRNP25, SNRPA, SNRPB, SNRPB2, SNRPD1, SNRPD2, SNRPE, SNRPG, SNX7, SOX11, SOX4, SPAG5, SPG7, SRPK1, SRRT, SRSF1, SRSF2, SRSF3, SRSF6, SRSF7, SRSF9, SS18L1, SS18L2, SSB, SSBP1, SSR4, ST13, STAC, STAU1, STAU2, STOML2, STRAP, SUCLG1, SUMO2, SUZ12, SYNCRIP, TACC3, TAF11, TAF1D, TAF4, TAF5, TAF7, TARS1, TBCA, TBCC, TBCD, TBP, TCEA1, TCF3, TCP1, TDP1, TENM4, TENT4A, TEX10, TFAP2B, TFDP1, TFRC, THAP12, THG1L, TIAM1, TIMELESS, TIMM9, TIPRL, TK1, TKT, TLK2, TMA7, TMEM132A, TMEM14A, TMEM14B, TMEM151B, TMEM208, TMEM258, TMEM33, TMEM97, TMF1, TMPO, TOP1, TOP2A, TOP2B, TOPBP1, TOR1B, TPRKB, TPX2, TRA2B, TRAP1, TRIAP1, TRIM24, TRIM28, TRIP13, TRMT11, TRMT5, TSEN34, TSN, TSPYL5, TSTD2, TTC3, TTI1, TUBGCP3, TUG1, TWIST1, TXNDC9, TXNL1, TYMS, UBE2C, UBE2D2, UBE2D3, UBE2E1, UBE2E3, UBE2I, UBE3A, UBR7, UCK2, UCKL1, UFD1, UFM1, UFSP2, UIMC1, UMPS, UNC119B, UNG, UQCRC1, UQCRC2, UQCRFS1, URI1, USP1, USP10, USP16, USP22, USP3, USP39, USP7, USPL1, UXT, VARS1, VASH1, VBP1, VDAC2, VEZF1, VTI1B, WASF1, WDR12, WDR82, XPO1, XPO6, XRCC5, XRCC6, YME1L1, YPEL1, YTHDF1, YWHAE, YWHAQ, ZBED5, ZBTB18, ZC3H13, ZC3H4, ZCCHC14, ZDHHC3, ZDHHC6, ZMAT4, ZMYM2, ZNF16, ZNF195, ZNF232, ZNF24, ZNF606, ZNF629, ZNHIT3, ZSCAN16, ZWILCH, ZWINT
